Paper: PMC11541570 (part 6 of 6)
Gene lists read by software from the paper's tables and supplementary files (Rummagene). Names were converted to human gene symbols, whatever the organism studied; row order is not kept.

Column: 12276_2024_1289_MOESM8_ESM.xlsx-ratio_0_4_normal-Unnamed_0
Genes (2186): COL12A1 TAOK1 ARFGAP2 PUM1 CACNB4 LPL TOB2 MPZL3 GTF2E2 FECH CDC45 MICAL1 BCL2L1 POTEF CLCN4 USH1G NDUFA11 ADGRV1 PDCD10 DGKE HIPK3 SKP1 RNF123 DOK4 PTPRF ZNF671 GPR18 THAP12 DNAJB5 SEC62 GASK1B CIRBP RAB27A SGTA ENTR1 HGSNAT OTOG OTX2 ZNF426 CTIF PPAN STAMBP SUGP2 TTC27 IKZF2 NUP54 YIPF2 ZMYND8 XRCC5 KDM8 CEACAM19 DNA2 ABHD6 ANO4 RBM23 FAM111A VRK2 ECE1 MSLN TMTC3 ST7 MAP7D1 MTFR1L TCF4 SQOR SCAF1 FNTA TTC17 ISLR ZNF778 PSEN1 COQ5 PPEF1 ZCCHC8 UBE3D TNFRSF1A PYCR1 TRAIP DHX16 RBBP8 SPAG1 ZMIZ2 IPO7 RUBCN SYNPO2L HLA-DPA1 HTATSF1 PCSK6 TTK USP32 JAZF1 CNIH2 ATP6V0D2 MANEA CNST FASTKD4 HSPBP1 SMAD3 TNS1 GPCPD1 PEX2 ANXA7 OSM GNPTG UMPS PHLDB1 STAT5B ETV3 SRGAP2 LRRTM4 CDK5RAP2 CPNE4 CMIP SP140 KLHL14 PRKAB1 RNF20 SPATS1 IFIH1 POLL BABAM2 ZBTB11 DNAJA4 LRRC8D RAB5A ZNF570 CMSS1 PIH1D1 UBAP2 DOK1 GALNTL6 EPC2 PSD3 OGA SOBP FZD6 PRPSAP1 ICAM3 GART MS4A4E DOCK5 TEX9 PEAR1 ARHGEF37 PLA2G15 COL14A1 SLC2A14 FAM47E-STBD1 ALDH1A3 LMBR1 POGK PDCD6IP CITED1 SEMA3C STK4 PLIN3 GHRHR THNSL2 PGAP1 UGT1A6 TRAK2 CASP6 USP8 ACTL6A NR4A2 DNAJB6 SEPTIN9 PKP2 COBLL1 ZNF148 SPIRE1 CCDC66 BZW1 NRP1 CHPF DEPDC1 UBE2G2 CBR4 ACVR1 PDK1 TEDC1 PABPC1 IRAK4 CAST ZNF12 SUN2 SART1 TULP4 DAPK2 IL10RB SPATS2 KDM6B KMT2E ASH1L SLC15A2 KEAP1 PIKFYVE TXNDC15 ETHE1 PCNP RCC1 RBM12B MYL3 ZKSCAN1 PIP4K2C LSM5 LBR CDC23 EARS2 FSTL4 OXA1L DDX5 MEF2C KCNJ8 MITF AHSA1 FERMT3 SERPINB7 CTR9 TNKS FRS2 GAB2 GAPVD1 RHEB SH3BP4 SLFN5 ICAM5 GFOD2 IGSF3 C19orf53 KLHL18 PALM AKAP9 ETV5 EPHX2 BOP1 EXPH5 VILL ARAP2 CLCN5 PTPRN OGFR TRA2A EMSY DPH1 GJC1 TBC1D14 UBTF PPP1CA COPS4 INTS8 DCPH1 KCNS3 NUDT5 SPATS2L LRP6 INTS2 NMNAT3 EYS MTAP PRRG2 RASGRP3 DRC2 TRAF7 CFH DDR1 OTULIN GRM4 MMRN2 SUPT5H DPY19L4 PSEN2 SPTBN2 FBLN1 SYDE1 SLC38A2 CNP DYNC1LI2 LIMCH1 PIAS3 KIF1B PARN FMNL3 VAPA TPRA1 CDH5 MDK RPH3AL DPY19L2 ATF5 GRB10 RBMX IMPA2 INPP5J MME SDCCAG8 HNRNPK ESRP1 BUB1B MARCHF2 DLST DIO2 CACNA1E LYPLA2 MTRF1 PGS1 ELF1 GCAT ABCA12 GLYATL1 IDO1 NXF1 TCHP SLC25A22 FAM81A CEACAM1 CIBAR1 CFB CCDC97 SSRP1 ARMC10 SAFB ARHGEF2 RGL3 OPA3 PTPN6 ADAP2 BTBD3 COX10 KCTD13 TULP1 CTNND2 MED12L UNC13D MKRN1 BBOX1 LIMA1 ATP8B2 ZC3H13 PEX5 PRDM9 RETREG3 NKX2-1 HMGCS1 VGLL4 DLGAP5 FIGNL1 SPDL1 TJP1 NEIL3 PTDSS2 UCP2 SCARB2 INPP1 PRKAR1B TMEM270 CHDH SAP25 E2F7 WDFY2 ARF3 TRAK1 LZTS2 UGT2B4 CCND3 ZNF680 ACTB EMD NREP POLR2H PALM3 GPAT2 PLD3 C2orf15 CHL1 TGFBR1 FAM156A STAT3 KATNIP WWP2 CCAR2 OCEL1 CLK4 SORBS1 TRAF2 TMBIM1 ROCK2 TRMO EMP3 SLFN11 KMT2C SI MGRN1 ITGA5 ETF1 GALNS SEH1L L3MBTL1 PAM ERCC6 CLSTN3 BUD31 ARK2N IPO11 KLK11 DAPK3 ALG3 KIAA0232 DDX50 RFWD3 SLC11A2 MKNK2 ZDHHC5 MIGA1 ZFAND2B UBA3 ASCC2 NSMCE2 ANAPC7 SSBP1 COPB1 TRIP12 GAA ADGRF3 CASTOR1 AP4E1 HOXA3 MALT1 SLC25A13 KCNAB1 SYBU STK38L PHAF1 IL20RB SOD2 BMF LANCL1 EIF4G2 EGFL7 MFAP3 LMNB1 PPP1R9A N4BP2L2 ZNF24 TEAD4 FPGT ACAD8 PLS3 IDE PRKCSH FIZ1 GLG1 CHN2 ZNF606 PRAME SRP54 KAT5 GFOD1 MTMR9 KBTBD8 USP30 DOK3 APC2 PIGG SLC2A3 DCP1B POTEI WDR88 TECR COPS5 OPLAH FPR2 TAC4 HELZ SLC39A5 SH3KBP1 MDH1 DMTN PRKCZ GDAP1 SLTM RHBDD1 FAM222B AKR1C2 MPI OARD1 PTK2 CD72 GNB1 PFKFB4 EIF4B OAS3 BLZF1 DPF1 SLC39A2 NLK CXXC5 ZBTB7C ARHGEF28 ZBTB14 SP1 ZNF566 MZF1 INTS14 PNPLA6 VCP MYOF RAB31 VCAN FTSJ3 RDX BTN3A2 CDC25C MTRFR GABRA4 TEX264 NCOA5 SPHK1 MYO5A DLG1 TUBB3 MID1 TMEM229B GABRB1 COMMD1 SEL1L GPD1L APOA2 SNRNP70 RFC5 DDX23 PRKACA NOSTRIN KLHDC1 CANX MOB3A ODAD4 TRIM13 PODNL1 PBRM1 CES4A KLK3 PSME3 RABGEF1 NUP58 ATG9A ACTL6B CPSF3 TMX2 CDKN2B COPS3 PHF20 NT5C3A RGMA EXOC6B SNX6 ZNF561 LAMB1 GEMIN2 NTMT1 CD177 MAP3K8 ODAPH EPN2 TSHZ1 PHC3 ZRSR2 FURIN SNF8 NUBPL CAPNS1 NETO1 F7 BCAS3 ORAI1 ASPDH WTAP NASP MED13 TGFBR3 CORO7 DNAH8 PTGS2 SLC7A1 NAA25 SATB1 ACAA2 TRAPPC6B LYPD6B ZNF579 GNL3 EXD1 ZNF75A ARHGAP45 ZMYND11 HECTD1 ZNF213 ZNF226 TRIM3 PRDM2 SPECC1 GEMIN4 MYO15B DOCK9 HDAC5 CMTR2 SLC8B1 SEMA4F SCNN1A TMEM80 GRIA2 SLC44A2 PHYHIPL PALS1 SLC6A13 PDZD2 RBM14 ARAF TRAF4 FANCA BOLL PSMD2 MYLK TOP1MT EPS8L3 ZNF800 FAP F8 ARMCX3 SYT13 ACTG2 OPTN GADD45B PWP1 RNF146 COLGALT1 PRDM4 GSDMA ST6GAL1 RALBP1 PLEC CCDC77 TMX3 RHNO1 MTHFR ECPAS BSCL2 ALDOA PWP2 NACC1 GCNT3 SMURF2 FLT4 RPRD1A SIN3B PEX5L CLIP1 AMOTL2 LTBP1 BRD4 SPTA1 RASEF IFT22 QSER1 PARP9 TMEM250 VDR CAP1 HUWE1 CAPN12 SAP30BP RTL10 P3H1 BMP2K TG SPEF2 DAB2IP AIRIM FBLN5 SLC25A15 COL4A1 TRNT1 RIMKLB QRICH1 HSPD1 SMTN IFT122 PPP4R1 LARP4 INAVA HACL2 RAB3IP CACNA1A PLK1 ABL1 OLAH RSAD1 METTL25B BCL2L14 PTPRE DNAAF3 CHEK1 TRIM39 SEC23A SMARCE1 ZFP36 ZNF845 TNFRSF1B TMEM263 CNOT8 AKTIP ATF2 FBXO4 USP13 PLEKHB1 TWF1 ZNF599 PRELID3B MSMO1 PGCKA1 INTS6 DHX33 TBC1D22A CFAP57 NPHP4 SORBS2 ZFYVE28 CIPC CACNA2D3 GOLGA4 LRCH3 SEC61A1 ERO1A WIPF2 GNPDA1 TBC1D1 AGER TTYH3 RNF111 IL10RA RRP12 SLC30A3 KRT8 NXPH4 NOAZFP EFEMP1 NFATC3 PTAR1 DNASE1 RHOQ TRIM2 IPO8 JPH1 DMAC2L FHIP2B DOK2 PLPP1 COTL1 PRRT3 PEX19 PSMC3 TGM2 TMPRSS2 MEX3C MAGI1 HERC3 THRB MTHFD1L HDAC11 ABTB1 MED27 NEIL1 NPM1 RNF181 ARMC7 MAGEA2B PIP5K1B ANKRD27 SNTB1 ATP6V0D1 AHCYL2 FOS TTC38 UBE3B CD82 PPP2R2A CGN NMT1 ANAPC4 COPZ2 RBSN JADE3 STK36 LRRC32 BTN3A1 RBL2 ZNF746 ENTPD3 CSTPP1 WDR45 ARHGAP28 TRIM16 ZNF619 NARS1 HSPA8 CTDSP2 GRB7 TRIP10 CRYBG2 FN1 IGSF1 SLC4A2 LIMS1 NR1H2 TSC2 NPY1R MELK ACTR8 ANKRD11 LAIR1 CSTF2 ATP5F1A SNX31 FERMT1 HEPH SMAGP CDC37 TTC39A IL12RB1 COPS8 ACSS2 B3GNT3 MGAT1 PRKCD ZFP62 ABCC5 NAALADL1 CARM1 TLK2 SNRPF HLCS TSGA10IP PTMS DUSP15 PCBP4 THUMPD1 LETM2 GPN1 ANXA3 NUBP2 SLC16A11 FBXW7 SORT1 TRMT112 UBA52 SLC1A6 PLXNC1 ZNF420 IL2RB IL36R BORCS8-MEF2B TNRC6C MAP3K2 MTFR2 RPS19 KDM4C WIPF1 KLHL24 SLC37A2 FCHO1 CCDC92 YWHAH ANO10 YME1L1 SNRPB CELF1 INTS11 CERS3 DBN1 SLC60A1 ERBB2 CLUH AP5S1 CTNNB1 IRAK3 ATP6V1A SMARCD2 OXR1 PIK3R1 ATF7 VPS41 BMI1 INTS13 RHBDF1 ADCY5 MACF1 MLLT10 ADGRG1 SLC6A6 HIF3A ZFHX2 PPP2R5B AIFM1 IGSF11 EDEM1 MEMO1 TADA3 GOLPH3 DOP1B CYTIP JSRP1 CSTF1 UTP15 DDB1 FUT3 PDGFRB SRPK1 NT5C2 NCBP2 SPNS1 PNPLA8 TBC1D10A MINK1 PTBP3 TOM1L1 CLEC4E TXNRD1 ATG16L1 INTS12 LCP1 CIB3 KIAA0930 CEP126 MAGOHB CHD7 APBA2 TMEM210 CLCN7 YTHDC2 OTUD4 LRPAP1 CDK7 CHRFAM7A KIAA0408 CAAP1 PIEZO2 ZNF331 AP4B1 ABCA5 KLHL22 PYM1 BCAR1 NAP1L4 WASHC3 WDR5 VARS2 CNTNAP3B SLC67A2 LASP1 CLMN P2RY6 SCG2 C2orf81 ARTN SEC22C PEAK1 CTNNBL1 MMP16 KIAA1191 NDUFV1 GALNT1 EML1 TNS3 RPUSD3 UBAP2L PKD2L1 JADE1 SRPRB MAP4K3 SULT1A4 ADD1 SMARCA2 SF3B2 ANKRD37 RNF180 KRT77 RIPOR1 CAPN5 FMO5 AMOTL1 RPL3L FOXL2NB STON2 HSPA14 MYL12A SLC20A2 LCK NAGPA STAG2 ZNF707 PPARGC1A MTERF3 GPN3 RAB26 VIPR1 CPNE5 PHF23 PRORP RNF40 ZFTA PTPRD TPRG1 ARHGAP24 NRBP1 ATXN7L3 SNCAIP PALM2AKAP2 ACSBG1 GGNBP2 MRPS7 PLAU PRKAR1A ZNF672 DECR1 LNX1 COL1A1 SLC38A5 FDPS ZNF749 PAH ARMC6 IL18R1 AKAP13 ANXA1 PPP1R12A RNASE11 PPIH CHCHD3 KMT2D P4HA2 TMPRSS13 DICER1 DYNC2LI1 WAC PTPRS HSBP1 PNPT1 KIF1C ZNF254 BUB1 HOXA7 FBXO7 MBD6 BRD3 TINF2 KATNBL1 GTF2H3 STEAP2 ECE2 NFKB2 PPAT GPALPP1 FNDC3B UBP1 CDON TCEA1 HES6 TASOR2 CPSF7 RDH13 TAOK3 COG6 MAP3K7CL ZNF816 RNF130 KISS1R ASCC3 KRIT1 HIP1 CARMIL2 OTUD7A IDS EPHX1 PRSS22 MBD1 KIF20A TFDP1 AGAP3 EME1 AFAP1L2 SUMO1 XPC CDCA5 STK3 RNF216 SCAMP4 ADAMTS9 EPB41L1 ATP1B3 UGT8 CLASP2 FAM193B PDGFRA VPS18 PCDHGC3 PCYT2 EZH2 ELMOD3 EIF2B5 PAK4 ACP6 TRAM1 TBC1D23 NUF2 PUM2 PLEKHA1 SPOP TRPM2 PTPRC PELI3 SYNPR KCNMB2 BMAL1 DOT1L DMWD PKP3 OSGIN2 CEP120 EP400 DPP3 LUC7L EWSR1 RADIL GOLT1B ENTPD6 FNIP2 OSBPL8 SEPTIN4 IRF7 OGDH IL34 WASHC5 KANSL1 POMT1 LPIN2 NUP160 OSBPL3 MMS19 PRSS8 CCT5 GTF2F1 PNP CHST11 GGT5 DPF2 NRCAM PDE5A ATP5MF-PTCD1 PHACTR2 LGALS8 MAST4 VSIG1 ITPRIP RPS6KA3 HYAL2 MVD PAK6 RNPC3 FCGRT ZNF160 PITPNC1 NUMB CBX4 SHMT2 USP2 PLOD2 CSRNP2 SETD3 CAV1 ABHD18 ARHGAP25 USP46 MEF2D ETS2 ZNF28 TMEM43 HMG20A CHD4 CDK9 NOP58 UNK NBPF3 ATXN7 FKBP15 ARK2C ZFP82 AURKB SLC25A25 RALB ARRB2 SYVN1 EAPP RIN3 MEN1 FHL1 ITGB1 NCOA7 BCORL1 SDC1 LSM14B DNAJC2 USP35 PON2 FAM13B DCTN5 ACBD5 ZBTB22 OTX1 ZNF267 GRIA4 GPRC5B CNN2 APOBEC3F CXCL12 URGCP ZBTB1 SAMD11 ALG6 ANO1 CD22 PDLIM7 SIPA1 MTA1 PYCR2 TRIM29 CREBBP SREK1 FAM13A MAP1S ZNF611 HAUS1 ABCE1 CFAP97 SDHC OPRM1 ATP2C2 CCDC178 CYFIP2 RAPGEF5 CCDC88A SAMD3 ANKRD28 RAPGEF6 PIP4K2B BCAP29 MFN2 ABHD2 KRT16 FAM76B MYB SULF2 AKAP7 DZANK1 IVD TTN LONP2 ZBTB3 LRRC8E SLC9A5 NUSAP1 NCEH1 SLC30A5 ALS2 ANO8 GRK6 A2M ESRRG ANXA2 TSPOAP1 RGL2 ERBB3 MET CLN8 OXSR1 PWWP2A PPP1R37 ELAC2 BBS4 ANLN CAPN1 LMO7 GPI IFI27 GALNT11 CCDC51 LGALS1 HPN E2F8 HAGHL TCF3 PDP1 PLOD3 ATG3 GMNN CHRNB4 APPBP2 CASP9 PDIA6 RABEPK SOX6 EIF3I FAF2 ATAD2 TBC1D5 PIWIL4 SNX8 TUBA1B DLC1 MFF XPO5 WHRN CPNE3 ATP8B1 SLC8A2 TM7SF3 KANSL2 ADCY7 PDLIM2 GPX3 ZNF616 PRMT1 NCBP1 DNMT3A ZNF571 ZNF16 ZNF862 SNX15 CASP8 OSGIN1 PXYLP1 DNAJA3 SFMBT2 USP1 ASPA SLIT1 LRRC4B ARHGAP21 PMEL NR1H4 CHPF2 SCAMP1 EML5 GTF2A1 AMY2B HSDL1 WBP11 NTN4 NAP1L1 UBE2O FN3KRP CDIP1 RABEP2 NCSTN RERE KCNJ11 EIF3C FBN2 ZNF23 ACSF3 HEXA TPM4 TMEM67 ZNF688 SLC39A10 NAB1 C2 PSMD6 MARVELD2 CCDC186 IQCE SEC61A2 ADGRG6 UNC5A MMP11 TNK2 AGPAT5 CNGB1 MBNL1 SEMA3A TAPT1 CPA4 NAV3 MLKL BRAT1 HADHB TRAF3IP3 LDB2 DDX55 PSG6 SBNO2 SLCO2B1 PRKRA SIGLEC10 TMC6 OXTR LRTOMT ARL1 FDFT1 CERS4 PMM2 PBX3 ENTPD5 PRMT2IP NDUFAF7 CAPRIN2 TRIM23 TDO2 FKTN ZDHHC3 CHID1 JADE2 ST3GAL1 SAT1 PDE4B HARS2 ITGA4 PUF60 ARID4A FHOD1 PKM CDK17 PITX1 PNKD PAPOLA LNPK ZNF706 KIF21A DEAF1 SLC43A2 JRK RAPGEF1 PACSIN3 DONSON FKRP NR3C1 MIB2 MRPL42 HYCC1 MPHOSPH6 EIF4G3 CYFIP1 LDHB PTK2B DMD TPM3 ZC3H14 SKA3 SLC25A45 CAGE1 SPRED1 KCNN1 ANKIB1 ADAMTS12 NR1H3 GATA4 DNHD1 ZNF646 CKAP2 EIF5 RORA RNF44 SPSB2 IRAG2 FOXP1 STRAP ICA1 USP34 KCNAB2 LSM4 STRA6 MYCL IL16 CNOT9 ACTN1 KLHL28 IARS1 ACAP1 UBE2D4 BMPR1A LINGO1 PSG8 G3BP1 ZNF607 CHST10 FBXL5 MSN TNR POLB CHRNB1 PEX7 MTCL3 PLEKHG3 BAZ2B PRKCG PYROXD1 SLC40A1 WNT7B HSD17B6 MRPL2 NIPA2 ZNF620 AOAH HK3 LARP1B SGK3 TM2D3 TMEM37 SERPINH1 TMCO5A MED26 TJP2 ZNF649 FUZ PCM1 CNTLN TRMT1 TMEM126B UNC5C TPM1 TROAP NDUFAB1 ASB5 LPIN1 PRICKLE1 TSTD2 SNX9 SNRPN TRIM36 ORC6 CRAT TPR MAPKAPK3 GRIK5 ZNF527 ZNF280D DQX1 YWHAZ RPS6KA4 SOS2 TCAF1 FKBP1A RAF1 BDH2 OXLD1 USP49 CYRIA AP2B1 DAP3 P4HTM KDM5B PTPRK KCTD10 GSE1 SPRY4 ZNF410 PEDS1 RSPRY1 SLC20A1 RFX1 HJURP KIF20B ARHGAP30 PGD PDCD11 DDB2 SLC7A6 MAP1B AMPD2 PPIA MMP3 PLEKHA5 PANK3 LGALS2 RBMY1E GPATCH4 KMT5A JOSD1 RPH3A ENO1 KCTD15 TJAP1 YY1 RECQL SHLD2 IVNS1ABP STAM PANX2 SHKBP1 QTRT2 NSRP1 IL6R SLC52A2 ANKRD36B FRG1 CSGALNACT1 DRAM1 RAI14 POC1B ZNF350 TUT1 IL4I1 SIM2 DGKH CCDC127 TUBD1 RBFOX2 ATG4C RUNX1 CREBRF NSD2 PLCZ1 RPS6KB2 ITPRID2 PDLIM5 RFFL LOXL2 FANCG KMT5C MIOS WDR26 SLC9B2 POM121C ZNF197 SHROOM1 LRRK2 EXO1 VRTN UBE2F PRKCH ISM2 LTF RRM2B RHOH CNOT12 NEDD4L RAD54B EPB41L2 RAB40C TANK MSI2 ZMYM6 SERPINA1 COPS7A HAUS7 HP1BP3 SPARCL1 UBE2H RPL13A EXD2 DPEP1 APEH RFXANK CABIN1 UBE3A PRICKLE2 SSU72 UBA1 IDUA GORASP1 FAH PREB KIF23 KPNB1 ZNF827 SWT1 STOML1 RSRP1 PLAGL1 SMARCAD1 DGKD MAD1L1 POLR1E MMP14 POLR2B VWA1 U2AF2 CTDSPL TMCC3 HECTD2 IRX4 ACP1 MDFIC METAP1 IFT54 DST PBXIP1 TCF25 MECOM CDH2 ZSCAN31 RANBP6 PICALM AVIL MLF2 STAU2 KALRN GPR139 BCS1L LRWD1 DYRK2 LRRC1 CAPN11 DHX32 MAMSTR DNASE1L1 TRA2B MTMR1 DNAJC14 CORO1A DOC2A ALAD TBCB ZSCAN25 ARHGEF38 LATS1 RASSF1 DRC4 BPIFB6 PER3 CA2 SNX4 ACLY GRAMD2B ZBED5 METTL15 ADD2 NBR1 GLI4 SELENOT PTPA LPCAT3 NAALAD2 UGDH SLC25A3 FCSK CIZ1 CHRM3 KIF15 CENPE P3H4 MEST CBLB SNTB2 NUP50 FANCC AKT2 PIGZ TNNT1 IRF3 MGAT3 MAP3K12 TNFAIP1 TMEM101 SETDB1 RACK1 C2orf42 KIRREL2 MAPK10 USP48 UBA2 BZW2 BAX HYCC2 PLOD1 SLC39A13 KLC3 SNX2 PLEKHA7 ADIG MIS12 A2ML1 NKX2-5 GLIS3 SHOC1 STIM1 THAP5 SLC9A6 DUSP12 ZDHHC17 BLVRA OSBPL5 FYN RAB30 LPP NRP2 USP22 USP11 CRACDL ZNG1E TDG GDI1 SCAPER CORO1C PARP3 MAEA POLR2A RAD54L STIL EFEMP2 TACC1 PLEKHM1 FRY IFI16 FXYD5 GRAMD2A RNASEH1 LARP4B GRIPAP1 PHOSPHO1 DENND4B DNAJB14 RBM12 HSF4 GLTP NCAPD3 CMPK1 PIP5K1A KCTD20 C1QBP NGEF DFFB HOXB3 EBAG9 ZFPL1 PARP2 EFR3A EMP1 DNAJC24 L3MBTL3 TP53INP2 CEP290 BBS2 RWDD4 NACA BLMH GOLGA2 CNIH1 SLC66A2 ZNF26 GGA3 NTM G3BP2 HSPA9 CORO1B AOPEP CACNA1C LUZP1 TMEM106C CDH11 C6orf132 FBXO46 ZNF439 SIDT2 SLC12A6 CCNI MPDU1 UBR7 DUSP22 RREB1 PAQR8 KLF7 FBXW11 FAAP100 C2orf68 NFU1 TNNT2 TBL3 PLSCR1 SGO2 NOL3 MYBPC1 SAP130 INTS4 CIAO2B ESR1 TBL2 ZMYM3 ADAMDEC1 HSP90AA1 SLC6A15 CDC42EP4 FCMR VPS35 MAPRE2 CDK5RAP3 YY1AP1 ZW10 SLC7A7 STRN4 MAGEA2 LRRFIP2 GDF15 RABGAP1L ODF2 ZER1 ERCC2 SLC35C1 CTDSPL2 PLAUR ERP29 NIPSNAP2 THOC2 MIA2 VPS26B ZSCAN5A CNOT6L UBE2D3 DNM2 FANCL ZFP14 ARPC1B PIGV TBXAS1 AIMP2 PTPN2 STX4 RNMT SERPING1 RPA1 P2RX7 AARSD1 OPA1 MAP1LC3B C1GALT1 EIF4A3 DUSP16 NOL4L CHRNA6 HDAC3 ARRDC1 MAP4K4 BBOF1 DMRT2 HECW2 POLR1D ABHD4 ADGRB2 TMEM87A VPS9D1 CYSLTR2 PLEK2 UBE2I PACRGL MAP3K20 CYB561 GTPBP4 TSKU COP1 CCDC117 TTC3 TRPC1 METAP2 C5AR1 ERCC5 MX2 WDR35 PDS5A TMEM184B SUPT6H OSBPL9 SYNCRIP MAPDA NIPA1 YWHAB CPEB1 INPP5K DENND2B XRCC3 DSE KAZN COL16A1 ADPGK AFDN KDM5A IGF2BP3 TMEM116 PPP6R1 WDCP GABRR1 ANXA11 TMEM63B SEMA7A KCTD21 INSIG1 TXNL4A ST8SIA4 PXN C4orf33 CAB39L SLC27A1 NAALADL2 GABPB1 IFT43 CLEC1A GRAMD4 CSPP1 RBM38 XPO7 PPM1K CAPN2 MCM10 TAB2 KIF13B SLA WDR1 LAMA4 ZNF358 KLHDC10 GOSR1 SNX13 CEP57L1 SRPK2 ZNF580 SMARCC2 ITGA6 NEK7 SEC31A IDH1 SPON2 CUL5 PSMD3 SH3GL1 YTHDF2 CDIPT BCL9L TAF6 FOXN1 NAA50 UGP2 ATCAY ZNF514 KRAS ZYX SCYL2 AP5M1 LRRC69 TTC7B UIMC1 FERMT2 RNF114 MCM5 CDK14 CHMP2A NRDE2 GPR132 ATAD2B RXYLT1 PDK2 NUP155 BARD1 HDAC2 MAP3K13 NQO2 RNPEP SLC39A11 FRMD4B LSM14A TBPL2 SIN3A G2E3 PLCG2 TIMM17B MXD4 SAMD10 TRPM3 GPNMB SAMD9L ETNK1 SEC24D TUBA1A SLC16A14 CYRIB ZNF670 TMEM53 MTSS1 TTC14 DOCK8 KIF22 MOXD1 GNB4 TMEM62 TRAPPC2L PROM1 MTIF2 CCNE2 ACTR3 ZEB1 GRK4 ADGRG5 PTBP1 ORAI2 KNL1 SLC2A2 FADS1 EEF1A1 LDLRAD4 UGGT2 TERF2IP SRSF4 BUD23 NUCB1 ADAT3 COL6A2 MID2 PROC PASK GPR19 ANKMY1 AMPD3 CTNNA1 GNAI1 RAD21 NEU3 KLHDC8A THOC5 TRIM32 MX1 PPP2R2D ZNF444 RIMS2 STX2 DHX40 COL4A2 ACVR1B ST3GAL5 RHOBTB2 UBE2E3 KIAA0319L DMPK POMK HARS1 NONO SLC48A1 DCTD CLK1 LPO KSR1 XPOT RPF2 ZNF555 C1orf159 MPP1 MED24 SLC30A6 EEF1D KRI1 LHCGR GAL3ST4 SEMA3B PLXNB2 MSL2 BLM NTAN1 KRT86 RNF167 CTBP1 COL11A1 SLC37A1 FOXRED1 RUMY1 ACSL1 PRG4 CCDC88C COL9A1 OCIAD1 CYB561A3 THBS1 PECAM1 RTN3 P2RX1 TSC22D1 DUOX1 SNX11 ZBTB9 SNX10 VPS4B

Column: 12276_2024_1289_MOESM8_ESM.xlsx-ratio_0_8-Unnamed_0
Genes (1318): COL6A2 KRT79 JAZF1 EXOC6B CTSF DMPK QSER1 PKP3 DDIAS LARP4B CCT2 TPM4 DNMT3A TMEM229B KREMEN2 NUDT5 SMARCA2 NUDT4 IL18R1 SEPTIN4 TPM3 ESRP1 TMEM33 USP38 PTPN2 ARHGAP28 UBE2H ADGRF3 P3H1 MAPKAPK3 SNX18 RNMT REXO4 OXR1 P3H4 PUM1 MTFR1L ZDHHC16 PRPSAP1 ATG3 KCTD10 PRNP SLAMF7 MAEA TRPV2 SNRPD3 FSCN1 NANS IARS1 EARS2 HAUS1 ARL1 CYB561 FMO5 ARMC10 GPRC5B KLK3 FN1 DHX8 PLEKHA5 RACK1 CSTPP1 PKN1 DAZAP1 UGT1A3 MAP1S SPINK1 SNX13 NCOA7 FANCB STX2 GNAS TRIM29 RIPOR1 EHBP1L1 SIDT2 SUN3 ARHGEF2 PIP5K1C GSE1 ANK1 CLDN7 HERC3 SERPING1 SUN2 ANKMY1 TPD52L2 MTRFR SPRR3 SPP2 SHARPIN KNG1 WT1 PDCD10 TNFSF13 GDF6 CFAP251 APOA2 NAP1L4 GABARAP CLASP2 ATP5F1B RPF2 TMPO ANKRD11 ASPDH PTGER3 AMFR REC8 IL1R1 ADD2 DAPK2 NCOA1 PTBP1 FRY KLF6 TG TLK2 YIF1B SLC25A26 SIGLEC11 SFPQ TMEM201 SENP5 IQCE WDR20 OIT3 COPS4 SV2A GTF2H3 UBE2Q2 RBM26 TBL3 CDK5RAP3 TPM2 TM7SF3 MAP3K7CL ST6GALNAC6 ATF6B SLC19A1 UBAP2L ABTB3 DNASE1 CNOT9 THNSL2 UBE2G1 NACA CES4A PKM PEX12 PIF1 PARP9 SLC60A1 FNBP1L CIAO2B HENMT1 EXPH5 OAS3 MED7 RSAD1 EPB41 HNRNPA1 AAK1 ARID3A SNX11 OGFOD3 DICER1 SLC9A6 CCNB2 PSG8 INPP4A L3MBTL1 YTHDF2 AKIP1 TRAIP ERLIN2 HELLS GRK6 KIAA2013 PNPLA8 TXNRD1 OPA1 TMPRSS11D BBS4 BCL2L14 KLK6 POM121 PWWP2A DHRS2 RAB40C ADGRL2 TEDC1 C19orf12 RASSF5 AKT1 ZNF621 NUDT22 MYD88 ATRN PARP2 POPDC2 PPM1B PRRX1 PEX19 GDAP2 SVIL INPP5D COLGALT1 ERBIN PDE5A CIBAR1 MARVELD2 GSTO1 LYRM7 ERO1A BTN3A2 TNFRSF19 ACTN1 ARHGEF39 RPRD1A AOAH SCYL3 DBN1 STON2 SERF2 NUP160 EVI5L EDN3 IL16 AIM2 UGT1A6 ISG15 CDC42EP4 PLSCR1 STRA6 MAD1L1 WIPF1 PPID FUZ FCHO1 COG8 NECAP2 NFU1 HGSNAT TAPBP NFKBIB PRIM1 POLR2K SPNS1 ADAM15 LHFPL3 SOX10 NBR1 NFIC TSPY2 IL10RB ANO10 CXCL8 CNIH2 RTN3 TMEM267 SLC7A7 BCL2L12 TCAF1 GMNN PRKCZ RUSC1 OTOG RNASE11 CYB5B DRC2 FCAMR CCND3 UBASH3A ARMC6 CAPNS1 CARHSP1 CACNA1B MROH6 CYRIB IGFBP3 ZBED8L MDP1 NT5E ATF2 ZNF197 PPDPFL KDM5B PTPRO SPEF2 PIP5K1B BCS1L MND1 CFL1 TRIM2 PAPOLA TSEN15 MYO6 ANAPC7 AHNAK RAB30 NPM1 NASP TM2D3 FXYD5 RNF167 RAB11FIP1 SYS1 IL6R AKR1C2 PDLIM5 CMSS1 EPB41L1 ADGRG6 EXO1 TSC22D1 KRT16 CCDC59 FAM186A SELENOV SPINT1 SHTN1 RIMKLB CIT CDC25C VCX RIN3 FBXO4 CGA CD19 ZW10 KDM8 HSF4 POMGNT1 AP1S3 RIMS2 MTCH1 FBLN1 SAFB SFXN4 STEAP2 CFAP97 LRRTM4 CPN1 EEF1E1 SLC8B1 SCHIP1 TRAPPC2L RFFL EXOSC4 TBCD TRIP12 IL22RA2 GALNT7 STK4 TCOF1 PHRF1 RPL32 HLA-DPA1 SHKBP1 PRKAR1A KCTD1 E2F7 RTF2 KMT2C NFATC2 KDM2A SYCE2 ARHGAP24 TMCO1 ESRRG MLX EPN2 ACVR1B PANX2 BCL2L1 NT5C2 PDPN KCTD13 NGDN HK3 LHCGR PACRGL TTPAL SON DUT SCG5 TMEM126B NPW ELMOD3 TNFRSF12A PFDN4 ZG16B AGAP1 DOCK9 DENND2B PTPN7 MKNK2 KNL1 SLAIN2 HIF3A SEC24D PIMREG DONSON SPINDOC ACTN4 GNAL AKT2 KCTD15 CCN4 BLOC1S6 CTNND2 MID1 COL5A1 WDCP UBE3B GPR78 SORBS2 NR3C1 TRAPPC6B DNAJB2 SLC12A6 SUGP2 SCNN1A DENND4B PDLIM4 CSNK2A1 ABHD6 ITGB1 TTC39A BSCL2 RRM2 CORO7 CDIPT YWHAZ CYFIP1 SMIM7 NDFIP2 CAD HAGHL IPO11 ODAD4 EEF1A1 RBFOX2 PTPN18 SLC25A23 KIAA0319L COL12A1 ZBTB1 SLCO1B3 STPG3 UFD1 CDCA5 KLF13 MPZL3 NAP1L1 DDX6 LRRC20 BTBD6 TBL2 ABHD18 ETNK1 WIPF2 SLC22A11 QTRT2 MEF2C PFDN6 SEC31A ACP6 PLEKHM1 ING5 YME1L1 TECPR2 HSPBP1 BCAP31 SKP1 EFR3B ZXDC SNX10 GRB7 SYNGAP1 GASK1B ITGAV FANCL GPX3 UBR7 EMP1 RRP12 EAPP KMT5A CD160 OLR1 DCTN5 FCMR ARHGAP42 MB CIAPIN1 MRPL2 CDC14B MYB NF2 PLEKHA1 AOC3 EXTL3 EIF3J CYB561A3 TSPAN6 TTC14 KCNC4 RBMY1E DAZAP2 CIRBP BAX ERCC2 C1orf159 DGAT1 KCNK16 BPTF SLC45A2 TNNT2 TMPRSS2 CHKA POLL GNPAT PIGL LTF CEP120 MKRN1 GLG1 SLC6A15 COL14A1 MGAT4A DNM3 ORMDL3 ICAM3 CEP57L1 COPZ1 KDM4C NTM CNTNAP3 SLC6A6 BCAS3 OGDH LRCH3 ST6GALNAC4 SERPINA1 C1QBP DCP1B ACSF3 PRDX1 METRN KLF2 SLMAP PMEL TTYH3 ESR1 COMMD9 SLC25A35 MBIP CFAP20DC FADS6 TPM1 NPR3 CCDC77 TRAF4 RBM14-RBM4 GALE CAV1 SLC9A5 NDUFAB1 CLUH GNB4 ENTPD5 NOL4L GRIK3 ARPC5 TBCB MAPK10 PASK MMP13 PPIH PTPRN ST7 CTDSP2 ATCAY MIB2 PATZ1 ST8SIA2 GLB1L3 PLAUR DGKH CTLA4 FAAP100 LRP6 LTBP1 MFF FBXL19 NGEF GGNBP2 SUFU IFT27 FANCA DEGS1 RBM48 ST6GAL1 UBE2D2 DST RBPJL SLC38A5 RB1CC1 SLC12A2 CDC14A CASP8 MBD1 PABPC1 CHST13 PDLIM2 SRGAP2 SDC2 SDC1 LRCH4 IRF3 GRIA2 EBAG9 ATP13A3 RAPGEF1 AKAP7 TANK UBE2L6 METTL25B SLC39A13 ZRANB2 SCAMP4 KLHDC8A KREMEN1 ZYX GPI BOLL UBL5 CNOT8 MSRB1 PPP2R2A RFXANK CDKN3 SLC30A3 GABPB1 PLLP MTFR2 COG6 CSF3 UGGT2 CMTM4 MRPL51 SLCO4A1 TRIM9 MBNL1 AOPEP SEC22C GOLT1B HUWE1 DIAPH3 KATNBL1 TFAM MEST ALDOA KAT2A TRIP10 FAU FLT4 CD22 JCHAIN PPP1CA MAP7D1 ZMYND11 STAU2 IFT81 SLC25A22 SNRPA1 RUMY1 PSME3 EBF2 FKTN RNF130 MTMR1 PVR ARAP2 COPS7A OPRM1 PPP1R3F EPB41L5 MTCL2 GATA4 RGS3 BZW2 NR1H3 MAFK TOMM7 LANCL1 FNTA PPARGC1B DUSP22 VPS41 IPO8 PPP1R12A FAM193B DTD1 ARHGAP35 CDK2AP1 GRIPAP1 TMEM219 CLCN7 PPP5C LEMD2 LYPD8 PBRM1 MIA2 FAM107B EVA1A LSM14A GTSF1 ENTREP3 INKA2 KIF20A CCDC175 PLEKHG5 ZNF346 PACSIN3 ZBTB32 ACOT11 ZC3H13 NUP50 TNIP1 CNTNAP3B SACK1G PRUNE2 SLFN11 SLC16A14 MSLN RELCH ZC3H8 MYO1D VPS13A GNB1L CD84 LSM14B SSBP1 NKAIN1 PDE6D NCAPH MPI PAEP HCFC1R1 CPEB4 KANK1 PLEKHA2 RALGDS ADD1 PIGG CLEC2A NIF3L1 CD81 UNC13C PREB THTPA GNPDA1 FASTKD4 HEXA GGA3 RPL30 NAALADL1 ABI3 CNST HOXD12 RALGAPA1 TOM1L1 ARFGAP2 KIF16B ANXA2 RPL13 SMARCE1 SERTAD3 CD46 EMC4 TCF25 LRRC31 DPY19L4 ANKLE1 ZNF646 CFAP144 CXADR CRB3 NCBP1 PNPLA5 DNAJB12 SLC4A7 CTNNA1 C21orf91 VPS37B HSPA8 PMEPA1 SNX30 PLEKHA7 LEF1 GEMIN2 RBM14 ABL1 LUC7L LMO7 BAZ2B NRP2 COQ5 PRKAB1 NAV3 RNF44 ARB2A PDCL3 AKR1D1 SHMT2 CXCL6 GPN3 TNKS RAB27A TADA3 ESD CD9 GFER OTX2 SMAD3 SAMD3 NHSL2 PICALM NCBP2 KEAP1 GGPS1 SPTBN2 UBE2E3 DAB2IP SLC25A25 DDB1 CMPK1 MGRN1 ODAPH RHAG MYO15B FHL1 TUBB3 CASP9 MAGI1 ZSCAN31 GRIK5 CAGE1 PIH1D1 EDEM1 DUS3L TMPRSS13 MLF2 SEC24C SLC35G1 PLCG2 AMPD3 TRIM16 AVL9 RNF220 ADAR IGFBP7 RPS6KA1 SLC15A3 TPO METTL5 OCEL1 LUZP1 ABCC5 STMN2 ALG3 ISOC2 DOT1L TMEM205 NAAA LRRFIP2 COX7A1 DNAH8 CBLB ANLN PLCL1 SALL3 CPSF7 SRSF4 PFKFB3 ALDH3B1 UCP2 MAPDA CEMIP SLC37A2 CDC37L1 AP5M1 HNRNPK RAB3IP PSMD2 ASGR1 CCDC97 GRIA4 POLDIP3 RDX CNOT6L OSBPL8 OBP2A ZNF420 TMEM64 PRKCH KLHL24 MACF1 PAQR9 PKP2 C1GALT1 SPACA9 PLXNB2 MXRA7 CLK1 ANGPTL4 RUBCN XPO7 EIF1 TBC1D16 LANCL3 ONECUT1 ARHGEF28 ITGA6 MAP3K6 BPNT1 CCNE2 OBP2B YIPF2 CNIH1 XPO5 POLD3 FRG1 COPZ2 WDR44 SPSB2 TRAF3IP3 NCAPD3 KIF18B EYS TMCO5A ALKBH8 CRAMP1 MS4A7 AICDA CTDSPL DRG1 DYNC1LI2 MECOM UBE3A TMEM151B TRPM3 DNAJB6 HSPA9 CBFB FCSK KAT8 SYDE1 ATP6V0D1 PITX2 KIF2C RBBP8 MMP3 SLC39A11 MDFIC BLMH FAM156A IRAK1BP1 AKAP1 NADK CSTF2 ATAD3A LAMTOR2 FOSL1 CNGB1 UNC13D KCNK1 BCLAF1 PEX6 FABP7 BARD1 PLEKHH1 EPB41L2 CAPRIN2 MED28 EEF1D NCSTN MTA1 ADAP2 DNAJB1 PLEKHB1 THOC2 EME1 SLC2A1 DYNC2LI1 ORC6 WTIP NFATC3 PITPNB ENTPD3 RAB15 ANKRD65 NKAIN4 TGFBR1 COL16A1 BMF PPP3CB UBE2E1 CAST RNF40 SPIN3 UBA2 SNCAIP MTAP ZMYND8 UBE2D3 PSG6 TMEM87A ATXN7 PCDHGC3 SUPT3H PRMT2IP SLIT1 ZNF706 ITPKC CEACAM1 OXSR1 PLCZ1 KIF22 CWC22 PANK2 SKA3 TTC7B SPIRE1 NIPBL PCDH7 UBE2I OCIAD1 CCL7 RALA TNNT1 TCF3 RHD ENTPD6 BSG MYBPC1 ZNF691 TBC1D2 UBTF LSP1 PSMA4 ATXN7L3 PLEK2 POF1B ERI3 ODF2 OR51E1 RCAN2 EMSY LYPLA1 CACNA1A TP73 CNN2 ACOT7 SLC22A23 SLC9B2 CAPZB KIF1B ZNF644 LY6E RNF181 RPL18A ECE2 ACP3 RAB35 ZNF282 ENG CDK17 SPP1 STAG3 ARRB2 PDGFA CDC37 VAMP1 LYPLA2 SERPINA9 CCDC186 PTK2B HNRNPA2B1 MRPL42 SDHD SLC35A2 FOSB TRIM11 FMNL3 UBE2F TTC19 BUD23 INPP5K SEC11A RRN3 HEG1 ZNF410 RAB5C UBE2Z TP53I3 CHRNB1 KDELR1 NTAN1 RBM23 ARID4A WASHC3 CAPN5 NRBF2 SETDB1 PHC3 MX1 UNK NUBPL TSC22D2 SLC11A2 ATP6AP2 PABIR2 NR4A2 ZNF28 SMCO4 FIBCD1 MXD1 KICS2 CP C1QA ORAI2 AIRIM RPSA ARMCX4 FECH MYBBP1A GHRHR CLEC1B EIF4G2 PSMD6 AKAP13 MREG RNF114 CA9 TSPYL2 CHMP4A STRN4 RHBDD1 STK24 DHRS3 EPPIN TIPARP ARHGAP1 NRCAM PLD3 ESR2 RERE AQP2 DNHD1 DNASE1L1 EML5 TRAK2 DMD CFC1 TRIM23 RUMY3 CSPG5 MUC12 PDSS2 DLGAP4 PRORP C4orf33 BFAR CASP7 MTHFD1L ABCA5 KIRREL2 SPATA2L AASDHPPT PTPMT1 ZDHHC19 CCAR2 NXF1 PPT1 ETHE1 STIP1 RARB SURF4 CCDC88A PHF23 CDK12 SREBF1 TTC38 FABP3 TMEM106A STIM1 NOP53 PYCR1 CHID1 EIF2B5 RTF1 NAA20 BCORL1 DMWD INTS12 AKAP9 PCYT2 PHYH RNF138 TEX55 CLEC4E SLC52A2 CYTH1 HDAC11 DGKE DALRD3 PTK2 RCC1 ERMP1 SEC61A2 EFEMP2 CLEC2L NBL1 POLR2H PPARD ANXA11 DNA2 TBXAS1 AFDN ZFTRAF1 RPS6KA4 RALB FAH ETV5 INTS15 AP1S2 ERBB2 SIGLEC7 PCBP4 LAMC2 C2 DAP3 SLC6A4 UGT1A10 PLXNC1 TDRD6 BTBD1 RPUSD3 HMOX2 ZNF776 CCDC178 ACSS2 HJURP KLF7 CPSF6 MORF4L1 MBD6 ADGRA3 PAX5 PTPA STAT3 RINL PABPC1L DMKN SLC17A4 NCAM1 FERMT2 WDR45 TULP4 KLHDC2 SQOR MPDU1 C12orf76 PALM2AKAP2 TMED1 ATP2B4 ROM1 NUBP2 SLC44A2 CYP2W1 TJP2 AHSA1 MYADM CRYBG2 MAGI2 SLC66A2 NHP2 CHN2 DDR1 NAALAD2 RBMX TIMCC SYNCRIP BMI1 HLA-DMA GPRC5A MINK1 NLN USP49 RALGPS2 ATG9A ASH1L MTIF2 RNPC3 NDUFS2 SPATA3 DCTD CPEB2 CD55 SMTN TNRC6B GBP5 CLDN12 SPECC1
